Gene lists read by software from the paper's tables and supplementary files (Rummagene). Names were converted to human gene symbols, whatever the organism studied; row order is not kept.

Genes (22): ADAMTS5, BGN, COL1A2, COL2A1, COL3A1, COL5A1, COL9A3, CTSB, CTSD, DCN, GAPDH, LUM, MMP13, RPL13A, SDHA, TBP, TIMP1, TIMP2, TIMP4, TNC, VCAN, VIM
Column: ar2053.nxml--Gene; ar2053.nxml--Assay
Caption: Expression values are presented in Table **3**  Change in gene expression, mean 2-ΔΔCT values, significance and power of comparisons between normal and OA canine articular cartilageTIMP4TIMP2ADAMTS5SDHAVIMTBPDCNGAPDHRPL13ACTSBAGCTNCBGNCTSDCOL9A3TIMP1LUMCSPG2COL5A1COL3A1COL1A2MMP13COL2A1

Paper: PMC1794499
